Paper: PMC5843166
Gene lists read by software from the paper's tables and supplementary files (Rummagene). Names were converted to human gene symbols, whatever the organism studied; row order is not kept.

Column: pone.0193117.s001.xlsx-Sheet1-bleo_model
Caption: those of the control model (P < 0.05 in bleomycin vs. control, Fig 3, **S1 File**)  Supplemental information.(XLSX)  Click here for additional data file
Genes (12): TLR6 TLR9 TLR2 TLR8 TLR5 TRPV1 TLR7 TRPA1 TLR1 TLR3 TLR4 TRPM8

Column: pone.0193117.s001.xlsx-Sheet2-control; pone.0193117.s001.xlsx-Sheet2-Unnamed_5
Caption: those of the control model (P < 0.05 in bleomycin vs. control, Fig 3, **S1 File**)  Supplemental information.(XLSX)  Click here for additional data file
Genes (9): TLR8 TLR6 TLR7 TLR1 TLR2 TLR4 TLR9 TLR3 TLR5
